Paper: PMC7566600 (part 2 of 2)
Gene lists read by software from the paper's tables and supplementary files (Rummagene). Names were converted to human gene symbols, whatever the organism studied; row order is not kept.

Column: 41467_2020_18981_MOESM7_ESM.xlsx-10_mg-Gene_Name
Caption: the community for the identification of cellular ADP-ribosylome relies on large amounts of input material26,5**4**  Supplementary Data 4
Genes (421): ADNP, AHCTF1, ALKBH5, ALYREF, ANLN, ANXA11, ANXA2, AP1B1, APEX2, APTX, ARF3, ARPIN, ASH1L, ATAD2, ATRX, BAHD1, BAZ1A, BAZ1B, BAZ2A, BCLAF1, BCLAF3, BLM, BRD2, BZW1, C11orf68, C11orf98, C19orf53, C1orf35, C1orf52, C2orf42, CALD1, CBX2, CBX3, CBX4, CBX5, CBX8, CCDC137, CCDC86, CCN1, CDCA2, CDCA7L, CDK13, CDKN2AIP, CDYL, CDYL2, CENPF, CENPV, CFDP1, CGAS, CHAF1A, CHD1, CHD1L, CHD2, CHD3, CHERP, CHTOP, CIAPIN1, CIRBP, CKAP2L, CRKL, CTCF, CWC25, CXXC5, DCAF13, DDX17, DDX21, DDX24, DDX31, DDX39A, DDX3X, DDX42, DDX46, DDX5, DDX50, DDX52, DDX56, DEK, DHX15, DHX33, DHX37, DIDO1, DIMT1, DLX1, DNAH6, DNAJC14, DNMT1, DNTTIP2, EBNA1BP2, EDF1, EHMT1, EIF4A3, EIF4H, ELL, ELOA, ENSA, ERCC6, EXOSC10, FAM133B, FAM50A, FAM76B, FANCE, FANCI, FEN1, FOSL2, FSAF1, FUS, FYTTD1, GALE, GART, GATAD2A, GNL2, GPATCH11, GPATCH2, GTF2E2, GTF2F1, GTF2I, GTPBP4, H1-0, H1-10, H1-2, H1-5, H2AZ1, H2AZ2, H2BC11, H2BC14, H3-3A, H3C1, H3C15, HDGF, HELLS, HIRIP3, HMCES, HMG20B, HMGA1, HMGB1, HMGB2, HMGN1, HMGN2, HMGN3, HMGN4, HMGN5, HNRNPA0, HNRNPA1, HNRNPA2B1, HNRNPA3, HNRNPAB, HNRNPC, HNRNPL, HNRNPLL, HNRNPM, HNRNPR, HNRNPU, HNRNPUL1, HP1BP3, IFI16, ILF3, INCENP, JARID2, JPT1, JPT2, JRKL, KAT7, KDM2B, KDM5C, KDM5D, KHDRBS1, KIF20A, KIF22, KIFC1, KIN, KMT2B, KMT5B, KNOP1, LENG1, LIG1, LIG3, LMNA, LRRC1, MACIR, MAP7D1, MAPRE1, MATR3, MBD2, MBD4, MCM10, MDC1, MEAF6, MECP2, MEN1, MEPCE, MIS18BP1, MITD1, MKI67, MKX, MLLT3, MORF4L2, MPG, MPHOSPH10, MPHOSPH8, MPLKIP, MSH3, MSH6, MSRA, MTF2, MYBBP1A, NABP2, NELFE, NFATC2IP, NFIC, NIFK, NKRF, NOC4L, NOL12, NOL7, NOL8, NOLC1, NOP14, NOP16, NOP2, NOP56, NOP9, NOSIP, NPM1, NSD2, NSD3, NTHL1, NUCLEOLIN, NUMA1, NUSAP1, ORC1, ORC4, P4HB, PABPN1, PAK1IP1, PARD3, PARP1, PBRM1, PCLAF, PCMT1, PCNP, PDCD4, PDIA3, PDS5A, PDS5B, PES1, PGK1, PHF10, PHF19, PHF2, PHIP, PIMREG, PITX1, POLDIP3, POLR1G, POP1, POP4, PPAN, PPHLN1, PPIL4, PPM1D, PPM1G, PPP1CB, PRCC, PRDM2, PRDX1, PRKDC, PRPF3, PRPF31, PRPF38B, PRR3, PRRC2A, PRRC2C, PSIP1, RACGAP1, RAD51AP1, RAI1, RAMAC, RAN, RBBP6, RBM15, RBM34, RBMX, RBMX2, RBMXL1, RCN1, RECQL, REPIN1, REXO4, RFC1, RFC4, RNF168, RNPS1, RPL11, RPL13, RPL24, RPL26, RPL27A, RPL3, RPL31, RPL32, RPL4, RPL5, RPL8, RPS19BP1, RPS3A, RPS4X, RPS5, RRP12, RRP15, RRP1B, RRP36, RRS1, RSL1D1, RTF1, SAFB, SAFB2, SAMD1, SARNP, SART1, SCAF1, SCAF11, SCMH1, SENP3, SERBP1, SERF2, SET, SETD4, SHPRH, SIRAL1, SKIC3, SLF2, SLTM, SMARCA5, SMNDC1, SNRNP70, SNW1, SPAST, SPATS2L, SPIN1, SPTY2D1, SRBD1, SRCAP, SRP68, SRSF2, SRSF4, SSRP1, STARD13, SUN1, SUPT16H, SUZ12, SZRD1, TAF15, TBCB, TCF20, TCOF1, TERF1, TFAP2A, THRAP3, TICRR, TIMELESS, TMPO, TMSB4X, TOMM70, TOP1, TOP2A, TOP2B, TOX4, TP53BP1, TPX2, TRANK1, TRIM28, TRIP12, TRMT6, UBR5, UHRF1, USP36, USP48, UTP11, UTP23, VIRMA, WBP11, WIZ, XPC, XRCC1, XRCC5, XRCC6, YBX3, YTHDC1, YY1, ZBTB7A, ZC3H11A, ZC3H3, ZC3H8, ZCCHC7, ZCRB1, ZFP62, ZMYM4, ZNF148, ZNF219, ZNF24, ZNF276, ZNF280C, ZNF281, ZNF302, ZNF362, ZNF384, ZNF512, ZNF512B, ZNF556, ZNF629, ZNF638, ZNF644, ZNF689, ZNF723, ZNF766, ZNF768, ZNF776, ZNF84, ZNF888, ZNRD2, ZSCAN29

Column: 41467_2020_18981_MOESM7_ESM.xlsx-20_mg-Gene_Name_Protein_Group
Caption: the community for the identification of cellular ADP-ribosylome relies on large amounts of input material26,5**4**  Supplementary Data 4
Genes (439): ADNP, AHCTF1, ALKBH5, ALYREF, AMMECR1L, ANLN, ANXA11, APEX2, APTX, ARAP3, ARF3, ARPIN, ASH1L, ATAD2, ATP10B, ATRX, BAHCC1, BAHD1, BAZ1A, BAZ1B, BAZ2A, BCLAF1, BCLAF3, BLM, BRD2, BZW1, C11orf68, C11orf98, C19orf53, C1orf35, C2orf42, CALD1, CBX2, CBX3, CBX4, CBX5, CBX6, CBX8, CCDC137, CCDC71, CCDC86, CDC37, CDCA2, CDCA7L, CDCA8, CDK13, CDKN2AIP, CDT1, CDYL2, CENPF, CENPV, CFDP1, CGAS, CGGBP1, CHAF1A, CHAMP1, CHD1, CHD1L, CHD2, CHD9, CHERP, CHTOP, CIAPIN1, CIRBP, CKAP2, CKAP2L, CSTF3, CTCF, CWC25, CXXC5, DCAF13, DDX17, DDX18, DDX21, DDX24, DDX31, DDX39B, DDX42, DDX46, DDX5, DDX50, DDX52, DDX56, DEK, DGKZ, DHX15, DHX37, DHX38, DIDO1, DIMT1, DIS3, DLX1, DNAH6, DNAJC14, DNMT1, DNTTIP2, EBNA1BP2, EDF1, EEF1A1, EEF2K, EHMT1, EIF4H, ELFN1, ELOA, ENSA, ERCC6, ESCO2, EXOSC10, FAM133B, FAM76B, FANCE, FANCI, FEN1, FOSL2, FSAF1, FUS, FYTTD1, GALE, GART, GATAD2A, GLYR1, GNL2, GPATCH11, GPATCH2, GTF2E2, GTF2F1, GTF2I, GTF2IRD2, GTF2IRD2B, GTPBP4, H1-0, H1-10, H1-2, H2AZ1, H2AZ2, H2BC14, H3-3A, HDGF, HELLS, HIRIP3, HMCES, HMG20B, HMGA1, HMGB1, HMGB2, HMGN1, HMGN2, HMGN3, HMGN4, HMGN5, HNRNPA0, HNRNPA1, HNRNPA2B1, HNRNPA3, HNRNPAB, HNRNPC, HNRNPK, HNRNPL, HNRNPLL, HNRNPM, HNRNPR, HNRNPU, HNRNPUL1, HOXA5, HOXC13, HP1BP3, IFI16, ILDR2, ILF3, INCENP, ISG20L2, ITGAL, JARID2, JPT1, JPT2, JRKL, KAT7, KDM2B, KHDRBS1, KIF20A, KIF22, KIFC1, KIN, KMT5B, KNOP1, KRR1, LENG1, LIG1, LIG3, LMNA, MACIR, MACROH2A1, MAP7D1, MAPRE1, MATR3, MBD2, MBD4, MCM10, MDC1, MEAF6, MEPCE, MIS18BP1, MITD1, MKI67, MORF4L2, MPG, MPHOSPH8, MPLKIP, MSH3, MSH6, MTF2, MUS81, MYBBP1A, NABP2, NASP, NELFE, NFATC2IP, NKRF, NOC4L, NOL12, NOL7, NOL8, NOLC1, NOP14, NOP16, NOP2, NOP56, NOP9, NPM1, NSD2, NSD3, NTHL1, NUCLEOLIN, NUMA1, NUP153, NUSAP1, ORC1, ORC4, P4HB, PABPN1, PARD3, PARP1, PCGF3, PCLAF, PCMT1, PCNP, PDCD4, PDIA3, PDS5A, PDS5B, PES1, PGK1, PHF1, PHF10, PHF19, PHF2, PHIP, PIMREG, PITX1, POLA1, POLD3, POLDIP3, POLR1D, POLR1G, POP1, POP4, PPAN, PPHLN1, PPIL4, PPM1D, PPM1G, PPP1CB, PRCC, PRDM2, PRDX1, PRKDC, PRPF38B, PRR3, PRRC2A, PRRC2C, PSIP1, RAB11A, RAB11B, RAD51AP1, RAI1, RAMAC, RAN, RBBP6, RBM28, RBM34, RBMX, RBMX2, RBMXL1, RECQL, REPIN1, REXO4, RFC1, RNASEH2B, RNF168, RNPS1, RPA1, RPL11, RPL13, RPL18A, RPL24, RPL27A, RPL3, RPL31, RPL32, RPL4, RPL5, RPL8, RPS10, RPS19BP1, RPS3A, RPS5, RREB1, RRP12, RRP15, RRP1B, RRP36, RRS1, RTF1, RTF2, SAFB, SAFB2, SAMD1, SARNP, SART1, SCAF1, SCAF11, SCMH1, SENP3, SERBP1, SERF2, SET, SETD2, SHPRH, SIRAL1, SKIC3, SLF2, SLTM, SMCHD1, SMNDC1, SNRNP70, SNW1, SPAST, SPATS2L, SPIN1, SPTY2D1, SRBD1, SRCAP, SRP68, SRSF2, SRSF4, SSRP1, SSU72, ST3GAL4, STARD13, SUN1, SUPT16H, SUZ12, TAF15, TASOR, TBCB, TCF20, TCOF1, TEAD1, TERF1, TFAP2A, THRAP3, THYN1, TICRR, TIMELESS, TMC3, TMPO, TMSB4X, TOP1, TOP2A, TOP2B, TOX4, TP53BP1, TPX2, TRIM28, TRIP12, TRMT6, TXNRD2, UGDH, UHRF1, USP1, USP36, UTP11, UTP20, UTP23, VIRMA, WBP11, WIZ, XPC, XRCC1, XRCC5, XRCC6, YBX3, YTHDC1, YY1, ZBTB7A, ZC3H11A, ZC3H3, ZC3H8, ZCCHC7, ZCRB1, ZFP62, ZMYM4, ZNF148, ZNF219, ZNF24, ZNF276, ZNF280C, ZNF280D, ZNF281, ZNF302, ZNF384, ZNF445, ZNF512, ZNF512B, ZNF556, ZNF579, ZNF611, ZNF629, ZNF638, ZNF644, ZNF689, ZNF721, ZNF740, ZNF766, ZNF776, ZNF84, ZNF888, ZNRD2, ZSCAN29

Column: 41467_2020_18981_MOESM7_ESM.xlsx-20_mg-Gene_Name
Caption: the community for the identification of cellular ADP-ribosylome relies on large amounts of input material26,5**4**  Supplementary Data 4
Genes (449): ADNP, AHCTF1, ALKBH5, ALYREF, AMMECR1L, ANLN, ANXA11, APEX2, APTX, ARAP3, ARF3, ARPIN, ASH1L, ATAD2, ATP10B, ATRX, BAHCC1, BAHD1, BAZ1A, BAZ1B, BAZ2A, BCLAF1, BCLAF3, BLM, BRD2, BZW1, C11orf68, C11orf98, C19orf53, C1orf35, C2orf42, CALD1, CBX2, CBX3, CBX4, CBX5, CBX6, CBX8, CCDC137, CCDC71, CCDC86, CDC37, CDCA2, CDCA7L, CDCA8, CDK13, CDKN2AIP, CDT1, CDYL2, CENPF, CENPV, CFDP1, CGAS, CGGBP1, CHAF1A, CHAMP1, CHD1, CHD1L, CHD2, CHD9, CHERP, CHTOP, CIAPIN1, CIRBP, CKAP2, CKAP2L, CSTF3, CTCF, CUL2, CWC25, CXXC5, DCAF13, DDX17, DDX18, DDX21, DDX24, DDX31, DDX39B, DDX3Y, DDX42, DDX46, DDX5, DDX50, DDX52, DDX56, DEK, DGKZ, DHX15, DHX37, DHX38, DIDO1, DIMT1, DIS3, DLX1, DNAH6, DNAJC14, DNMT1, DNTTIP2, EBNA1BP2, EDF1, EEF1A1, EEF2K, EHMT1, EIF4H, ELFN1, ELOA, ENSA, ERCC6, ESCO2, EXOSC10, FAM133B, FAM50B, FAM76B, FANCE, FANCI, FEN1, FOSL2, FSAF1, FUS, FYTTD1, GALE, GART, GATAD2A, GLYR1, GNL2, GPATCH11, GPATCH2, GTF2E2, GTF2F1, GTF2I, GTF2IRD2, GTF2IRD2B, GTPBP4, H1-0, H1-10, H1-2, H2AZ1, H2AZ2, H2BC14, H2BC21, H3-3A, H3C15, HDGF, HECTD1, HELLS, HIRIP3, HMCES, HMG20B, HMGA1, HMGB1, HMGB2, HMGN1, HMGN2, HMGN3, HMGN4, HMGN5, HNRNPA0, HNRNPA1, HNRNPA2B1, HNRNPA3, HNRNPAB, HNRNPC, HNRNPK, HNRNPL, HNRNPLL, HNRNPM, HNRNPR, HNRNPU, HNRNPUL1, HOXA5, HOXC13, HP1BP3, IFI16, ILDR2, ILF3, INCENP, ISG20L2, ITGAL, JARID2, JPT1, JPT2, JRKL, KAT7, KDM2B, KHDRBS1, KIF20A, KIF22, KIFC1, KIN, KMT5B, KNOP1, KRR1, LENG1, LIG1, LIG3, LMNA, MACIR, MACROH2A1, MAP7D1, MAPRE1, MATR3, MBD2, MBD4, MCM10, MDC1, MEAF6, MEPCE, MIS18BP1, MITD1, MKI67, MORF4L2, MORN3, MPG, MPHOSPH8, MPLKIP, MSH3, MSH6, MTF2, MUS81, MYBBP1A, NABP2, NASP, NELFE, NFATC2IP, NKRF, NOC4L, NOL12, NOL7, NOL8, NOLC1, NOP14, NOP16, NOP2, NOP56, NOP9, NPM1, NSD2, NSD3, NTHL1, NUCLEOLIN, NUMA1, NUP153, NUSAP1, ORC1, ORC4, P4HB, PABPN1, PARD3, PARP1, PCGF3, PCLAF, PCMT1, PCNP, PDCD4, PDIA3, PDS5A, PDS5B, PES1, PGK1, PHF1, PHF10, PHF19, PHF2, PHIP, PIMREG, PITX1, POLA1, POLD3, POLDIP3, POLR1D, POLR1G, POP1, POP4, PPAN, PPHLN1, PPIL4, PPM1D, PPM1G, PPP1CB, PRCC, PRDM2, PRDX1, PRKDC, PRPF38B, PRR3, PRRC2A, PRRC2C, PSIP1, RAB11A, RAB11B, RAD51AP1, RAI1, RAMAC, RAN, RBBP6, RBM28, RBM34, RBMX, RBMX2, RBMXL1, RECQL, REPIN1, REXO4, RFC1, RNASEH2B, RNF168, RNPS1, RP1, RPA1, RPL11, RPL13, RPL18A, RPL24, RPL27A, RPL3, RPL31, RPL32, RPL4, RPL5, RPL8, RPS10, RPS19BP1, RPS3A, RPS5, RREB1, RRP12, RRP15, RRP1B, RRP36, RRS1, RTF1, RTF2, SAFB, SAFB2, SAMD1, SARNP, SART1, SCAF1, SCAF11, SCMH1, SENP3, SERBP1, SERF2, SET, SETD2, SHPRH, SIRAL1, SKIC3, SLF2, SLTM, SMCHD1, SMNDC1, SNRNP70, SNW1, SPAST, SPATS2L, SPIN1, SPTY2D1, SRBD1, SRCAP, SRP68, SRRM1, SRSF2, SRSF4, SSRP1, SSU72, ST3GAL4, STARD13, SUN1, SUPT16H, SUZ12, TAF15, TASOR, TBCB, TCF20, TCOF1, TEAD1, TERF1, TFAP2A, THRAP3, THYN1, TICRR, TIMELESS, TMC3, TMPO, TMSB4X, TOP1, TOP2A, TOP2B, TOX4, TP53BP1, TPX2, TRIM28, TRIP12, TRMT6, TXNRD2, UGDH, UHRF1, USP1, USP36, UTP11, UTP20, UTP23, VIRMA, WBP11, WIZ, XPC, XRCC1, XRCC5, XRCC6, YBX3, YTHDC1, YY1, ZBTB7A, ZC3H11A, ZC3H3, ZC3H8, ZCCHC7, ZCRB1, ZFP62, ZMYM4, ZNF148, ZNF219, ZNF24, ZNF276, ZNF280C, ZNF280D, ZNF281, ZNF302, ZNF384, ZNF445, ZNF468, ZNF512, ZNF512B, ZNF556, ZNF579, ZNF611, ZNF629, ZNF638, ZNF644, ZNF689, ZNF721, ZNF740, ZNF766, ZNF776, ZNF84, ZNF888, ZNRD2, ZSCAN29

Column: 41467_2020_18981_MOESM6_ESM.xlsx-UT_H2O2_samples-Gene_Name_Protein_Group
Caption: Supplementary Data 3
Genes (248): ADNP, AHCTF1, ALKBH5, ALYREF, ANLN, ARPIN, ASH1L, ASPH, ATAD2, AVPI1, BAZ1A, BAZ1B, BAZ2A, BCLAF1, BLM, BRD2, BZW1, C11orf98, C2orf42, CBX2, CBX4, CBX5, CBX6, CCDC86, CDCA2, CDCA8, CDYL2, CENPV, CFDP1, CGAS, CHAF1A, CHD1, CHD1L, CHTOP, CKAP2L, CTCF, CWC25, CXXC5, DCAF13, DDX17, DDX21, DDX24, DDX31, DDX42, DDX5, DDX50, DDX54, DHX15, DHX37, DHX38, DIDO1, DIMT1, DIS3, DNMT1, DNTTIP2, DTX2, EHMT1, EIF4H, ENO1, ENSA, FAM76B, FEN1, FSAF1, GNL2, GPATCH11, GTF2I, GTPBP4, H1-0, H1-10, H2BC17, HDGF, HDGFL2, HLTF, HMG20B, HMGA1, HMGB1, HMGB2, HMGN1, HMGN2, HMGN3, HMGN5, HNRNPA0, HNRNPA1, HNRNPA2B1, HNRNPA3, HNRNPL, HNRNPR, HNRNPU, HOXC13, HP1BP3, IFI16, ISG20L2, JADE3, JPT1, JRKL, KDM2B, KHDRBS1, KIF22, KMT5B, KNOP1, LENG1, LIG3, LLPH, LMNA, MAPRE1, MBD2, MBD4, MDC1, MECP2, MIS18BP1, MITD1, MKI67, MSH3, MSH6, MTF2, MYBBP1A, NAT10, NELFE, NFATC2IP, NKRF, NOL12, NOLC1, NOP56, NPM1, NSD2, NSD3, NUCKS1, NUCLEOLIN, NUMA1, NUSAP1, ORC1, P4HB, PABPN1, PARP1, PBRM1, PCLAF, PCYT1A, PDIA3, PDS5B, PHF19, PHIP, PNKP, POLA1, POLDIP3, POLR1G, POP1, POP4, PPHLN1, PPIA, PPIL4, PPM1D, PRDM2, PRDX1, PRPF3, PRRC2C, RAD51AP1, RAI1, RAMAC, RAN, RBM15, RBM28, RBM3, RBMX, REPIN1, REXO4, RFC1, RNF168, RPA1, RPL13, RPL17, RPL24, RPL29, RPL4, RPL8, RPS3A, RPS4X, RRP12, RRP15, RRP1B, RRP7A, RRP9, RRS1, RTF1, SAFB2, SARNP, SCAF11, SCMH1, SDAD1, SENP3, SERBP1, SERF2, SLF2, SLTM, SMCHD1, SPIN1, SPTY2D1, SRBD1, SRFBP1, SRSF2, SSRP1, SUN1, SUZ12, TAF15, TCOF1, TENT4B, TFAP2A, THYN1, TICRR, TMPO, TMSB4X, TOP1, TOP2A, TOP2B, TPX2, TRIM28, TRIP12, TRMT6, UHRF1, UTP11, UTP23, VIRMA, WBP11, XPC, XRCC1, XRCC6, YTHDC1, YY1, ZBTB7A, ZC3H11A, ZC3H18, ZC3H3, ZC3H8, ZCCHC7, ZFP62, ZNF148, ZNF174, ZNF276, ZNF280C, ZNF280D, ZNF362, ZNF384, ZNF512, ZNF512B, ZNF638, ZNF644, ZNF84, ZNRD2, ZRANB2

Column: 41467_2020_18981_MOESM6_ESM.xlsx-UT_H2O2_samples-Gene_Name
Caption: Supplementary Data 3
Genes (255): ADNP, AHCTF1, ALKBH5, ALYREF, ANLN, ARPIN, ASH1L, ASPH, ATAD2, AVPI1, BAZ1A, BAZ1B, BAZ2A, BCLAF1, BLM, BRD2, BZW1, C11orf98, C2orf42, CBX2, CBX4, CBX5, CBX6, CCDC86, CDCA2, CDCA8, CDYL2, CENPV, CFDP1, CGAS, CHAF1A, CHD1, CHD1L, CHTOP, CKAP2L, CTCF, CWC25, CXXC5, DCAF13, DDX17, DDX21, DDX24, DDX31, DDX39B, DDX42, DDX5, DDX50, DDX54, DHX15, DHX37, DHX38, DIDO1, DIMT1, DIS3, DNMT1, DNTTIP2, DTX2, EHMT1, EIF4H, ENO1, ENSA, FAM76B, FEN1, FSAF1, GNL2, GPATCH11, GTF2I, GTPBP4, H1-0, H1-10, H1-2, H2BC17, H2BC21, H3C1, H3C15, HDGF, HDGFL2, HLTF, HMG20B, HMGA1, HMGB1, HMGB2, HMGN1, HMGN2, HMGN3, HMGN5, HNRNPA0, HNRNPA1, HNRNPA2B1, HNRNPA3, HNRNPL, HNRNPR, HNRNPU, HOXC13, HP1BP3, IFI16, ISG20L2, JADE3, JPT1, JRKL, KDM2B, KHDRBS1, KIF22, KMT2B, KMT5B, KNOP1, LENG1, LIG3, LLPH, LMNA, MAPRE1, MBD2, MBD4, MDC1, MECP2, MIS18BP1, MITD1, MKI67, MSH3, MSH6, MTF2, MYBBP1A, NAT10, NELFE, NFATC2IP, NKRF, NOL12, NOLC1, NOP56, NPM1, NSD2, NSD3, NUCKS1, NUCLEOLIN, NUMA1, NUSAP1, ORC1, P4HB, PABPN1, PARP1, PBRM1, PCLAF, PCYT1A, PDIA3, PDS5B, PHF19, PHIP, PNKP, POLA1, POLDIP3, POLR1G, POP1, POP4, PPHLN1, PPIA, PPIL4, PPM1D, PRDM2, PRDX1, PRPF3, PRRC2C, RAD51AP1, RAI1, RAMAC, RAN, RBM15, RBM28, RBM3, RBMX, RBMXL1, REPIN1, REXO4, RFC1, RNF168, RPA1, RPL13, RPL17, RPL24, RPL29, RPL4, RPL8, RPS3A, RPS4X, RRP12, RRP15, RRP1B, RRP7A, RRP9, RRS1, RTF1, SAFB2, SARNP, SCAF11, SCMH1, SDAD1, SENP3, SERBP1, SERF2, SLF2, SLTM, SMCHD1, SPIN1, SPTY2D1, SRBD1, SRFBP1, SRSF2, SSRP1, SUN1, SUZ12, TAF15, TCOF1, TENT4B, TFAP2A, THYN1, TICRR, TMPO, TMSB4X, TOP1, TOP2A, TOP2B, TPX2, TRIM28, TRIP12, TRMT6, UHRF1, UTP11, UTP23, VIRMA, WBP11, XPC, XRCC1, XRCC6, YTHDC1, YY1, ZBTB7A, ZC3H11A, ZC3H18, ZC3H3, ZC3H8, ZCCHC7, ZFP62, ZNF148, ZNF174, ZNF276, ZNF280C, ZNF280D, ZNF362, ZNF384, ZNF512, ZNF512B, ZNF638, ZNF644, ZNF84, ZNRD2, ZRANB2
